Paper: PMC10831612
Source: Rummagene, which extracts columns of genes from supplementary tables. Genes are given as human symbols even where the study used another organism, and not in the table's order.

Column: main.nxml-Table_1-Gene_Symbol
Genes (19): CXCL3 SLC6A6 EPAS1 APLP2 IGFBP3 NEDD4 ACTG1 ST13 RPL10L GSTP1 SDCBP AKR1B1 ERO1A LDHA RPL13A NCOA3 MSN NDRG1 PKM

Column: main.nxml-Table_3-Gene_Name
Genes (18): CXCL3 NDRG1 MSN SLC6A6 IGFBP3 GSTP1 NEDD4 SDCBP ST13 EPAS1 RPL13A APLP2 LDHA RPL10L PKM AKR1B1 ACTG1 NCOA3

Column: mmc1.xlsx-Supplementary_Table_1-Unnamed_1
Genes (6): POU5F1 SOX2 ALDH1A1 PROM1 GAPDH NANOG
